Paper: PMC9790896
Source: Rummagene, which extracts columns of genes from supplementary tables. Genes are given as human symbols even where the study used another organism, and not in the table's order.

Column: fbioe-10-1069804.nxml--Unnamed_0
Caption: (Bio-Rad. United States). All genes were normalized to GAPDH. Primers used are listed in **Table 1**  Primer sequencesRUNX2ALPCOL1A1BSPOCNOPN
Genes (5): BGLAP, SPP1, COL1A1, IBSP, RUNX2
